Paper: PMC6821686
Gene lists read by software from the paper's tables and supplementary files (Rummagene). Names were converted to human gene symbols, whatever the organism studied; row order is not kept.

Column: fped-07-00436.nxml--Gene_chromosome_inheritance
Genes (5): ACTB CFTR CTSC FERMT3 SLC35C1
